Paper: PMC10861560
Source: Rummagene, which extracts columns of genes from supplementary tables. Genes are given as human symbols even where the study used another organism, and not in the table's order.

Column: 41419_2024_6422_MOESM2_ESM.docx-0-Gene_Name
Genes (54): BRD1, ABCB1, MARCKS, MX1, SRM, MRPL23, SERP1, HSPA5, CROT, IRF7, DCBLD2, DIAPH3, CREBBP, TNFAIP3, EP300, MAD2L1, EIF2S1, HSP90AA1, SEMA3C, CCN1, STC2, PRMT3, SIRT1, CCN2, EREG, PLK2, HSPA1A, PTPRR, RAN, BRPF3, BRPF1, CXCL8, MYC, EGR1, CALR, DDX39A, SPC24, GRWD1, JPT1, ABCA7, GADD45A, ABCB4, TXNIP, ODC1, CLN8, SLC4A4, ABCA1, HSPA8, RUNX2, FOSL1, NFKB1, JUN, HERPUD1, EDN1

Column: 41419_2024_6422_MOESM2_ESM.docx-1-Gene_Name
Genes (18): CA12, ABCB1, SLC6A11, GJA1, BCHE, KRTAP2-3, DAPK1, TSNARE1, CP, COL5A1, ABCC9, NUDT7, CFAP299, TDRD1, PGCKA1, S1PR3, SH3BGRL, ADAMTS15

Column: 41419_2024_6422_MOESM2_ESM.docx-2-Gene_Name
Genes (16): ZNF677, MC5R, SLFN11, ABCB1, CCDC187, ZNF518B, SLFN14, DNAJC15, BRDT, ABCB4, MMP1, EVC2, BCHE, TXNIP, TINAGL1, GPR173
